Paper: PMC12809299
Gene lists read by software from the paper's tables and supplementary files (Rummagene). Names were converted to human gene symbols, whatever the organism studied; row order is not kept.

Column: ao5c06795_si_001.pdf-0-S6
Genes (6): RPS26, RPS27, RPS20, RPS21, RPS18, RPS16
